Paper: PMC5896114 (part 1 of 3)
Source: Rummagene, which extracts columns of genes from supplementary tables. Genes are given as human symbols even where the study used another organism, and not in the table's order.

Column: 12864_2018_4647_MOESM8_ESM.xls-zebrafish-Orthology
Caption: human genomes using Ensembl BioMart (Methods) (Additional file 7: Table S6). Eventually, 709, 639, 73**8**  Table S7. Organism-specific genes by Ensemble Compara. Each gene was manually verified and annotated by HomoloGene, TreeFam, OrthoDB, ZFIN, MGI, Xenbase, and HCOP (Methods). (XLS 71 kb)
Genes (17): RHEBL1, RAPGEF1, ALDOC, ENO1, PGM1, CALM3, ACACA, PTEN, IL6, PIK3CG, AKR1A1, IPMK, ENO3, PRKACB, SOS1, RPS6KA3, TRAF2

Column: 12864_2018_4647_MOESM8_ESM.xls-human-Unnamed_2
Genes (29): MLXIP, GPI, INPP5D, GFUS, UGT2A3, RPS6KA1, CALML6, RXRB, PIP4K2B, PKLR, AKT3, NFKBIB, FLOT1, MGAM, PRKACG, ITPK1, ATF6B, TNF, G6PC2, SLC27A3, PLCH2, PTEN, UGT2B15, ACACA, UGT2B10, BDH1, ACSM6, SLC37A4, HRAS

Column: 12864_2018_4647_MOESM8_ESM.xls-human-Unnamed_7
Genes (26): RPS6KA1, AKT3, ACACA, PTEN, UGT2A3, GFUS, G6PC2, HRAS, SLC27A3, RXRB, ITPK1, UGT2B15, INPP5D, PIP4K2B, BDH1, MLXIP, GPI, UGT2B10, FLOT1, MGAM, SLC37A4, PLCH2, PKLR, TNF, NFKBIB, ATF6B

Column: 12864_2018_4647_MOESM6_ESM.xlsx-Sheet1-Human
Caption: from the OMIM database (http://www.ncbi.nlm.nih.gov/omim/) using the keyword “type 2 diabetes”. A total of **6**  Table S5. The list of overlapping genes between carbohydrate/glucose metabolic genes and type 2 diabetes-associated genes. Respectively, 400, 388, 313, 336 and 464 human, mouse, chicken, frog and zebrafish carbohydrate/glucose metabolic genes are associated with T2D. (XLSX 30 kb)
Genes (373): PDE3B, SUCLG2, CAMK2G, SHC4, ADIPOR2, PRKCB, EIF4E2, PRKCE, ATF4, SI, BRAF, NFKBIB, PRKCZ, SHC2, KCNU1, EIF4EBP1, H6PD, PRKCG, PGAM1, MAPK1, GPI, NOS3, FFAR1, SLC27A4, ADPGK, PTPA, PRKCA, SLC27A5, GLB1, STX1A, RPS6KB1, GLUL, PPP3CB, PRKAA2, PHKA2, CAMKK1, HMGCL, HK3, MDH2, EIF4E1B, RPTOR, ACSL3, SOCS3, KCNJ11, CD36, ALDOC, STAT3, PLCB1, CALM1, GAD2, CACNA1D, ADCY9, DLAT, PRKAB2, FBP1, GNAS, PRKACA, UGT1A1, PDHB, PRKAR2A, CCKAR, RPS6KA2, CYB5R4, PFKP, GANC, PCLO, MAP2K1, ADH1C, INS, HMGCS1, CPT1A, ADIPOQ, ACO2, PHKG2, ENPP3, ACSS1, PDPK1, TSC2, ADCY4, CACNA1C, NPL, AMY1A, PPP3CC, IKBKB, PPP3R1, AMY2A, HKDC1, PLCB3, GSK3A, GNA11, ENO2, RPS6KB2, GRB2, PRKAG1, HK1, INPP5K, PTPN1, MDH1, AKT2, ELK1, AKR1B1, ACSL4, PRKAG2, OGDH, LEP, IRS2, G6PC1, ENO3, KHK, ACAT2, ACOD1, ECHS1, PRKCI, EIF4E, ATF2, SUCLG1, PFKL, PIK3C2A, IDH3B, CREB1, NPY, EP300, CS, ACLY, ITPR3, GAPDH, GFPT1, NR1H3, IKBKG, ALDOB, RXRG, RXRB, ADCY6, PRKAA1, PIK3CB, PGAM4, ADCY3, ACO1, FH, ATF6B, AMY1C, ALDH1B1, GLO1, SHC3, CALM2, POMC, PIK3CD, MAPK3, NR1H2, IMPA1, ADH1B, TAS1R2, CHUK, KRAS, CBLB, GCK, CREBBP, SORD, SLC2A2, CALM3, SLC2A4, PPARA, FASN, GALM, RXRA, OXCT2, CALML3, NFKBIA, GSK3B, LDHA, PIK3R5, PPP3CA, ACSL6, NFKB1, PRKAR2B, MAPK8, EHHADH, GCGR, CBLC, BPGM, PRKCQ, PCK2, MLXIPL, PYGM, ACAT1, CAMKK2, GNAQ, LEPR, PIK3CG, SLC5A1, AGRP, GAA, ADCYAP1, BDH2, PHKB, OGDHL, MTOR, PPP1R3C, SOS2, PRKCD, TNF, SIK2, PRKACG, CHRM3, ACADM, MAPK10, PDX1, ITPR2, VAMP2, P3R3URF-PIK3R3, PPARGC1A, AMY2B, RPS6, PGK1, MKNK1, SH2B2, RPS6KA1, OXCT1, AKR1A1, ADCY1, PLCG1, AMY1B, ADCY8, SIRT1, ACACA, PRKAB1, PIK3R3, INSR, HMGCS2, AKT1, PDHX, PKLR, ACSS2, SUCLA2, TREH, PLCB2, TNFRSF1A, PPP3R2, BAD, IDH3G, FOXO1, GYS2, ACSL5, SNAP25, SLC27A1, PTPN11, ALDH9A1, SDHA, SLC27A6, RHEB, PIK3R1, GFPT2, GIP, AKR1B10, HRAS, PPP1CB, HADHA, PGAM2, IRS1, PDHA1, TAS1R3, ENO1, PTPRF, INS-IGF2, SDHC, SDHD, IDH3A, AKT3, TRIB3, RPS6KA3, DLST, PRPS1L1, PFKM, MAPK9, PPP1R3D, GLYCTK, SDHB, ADCY5, CBL, SORBS1, GAPDHS, NRAS, GAD1, RHOQ, STK11, PPARGC1B, TPI1, LTA, DLD, CPT1C, SHC1, PRKACB, PYGL, ADCY2, GCG, PDHA2, PIK3CA, TNFRSF1B, PHKA1, PCK1, ACSL1, RAF1, ADCY7, RAPGEF1, CPT1B, GYS1, CAT, ALDH2, NFKBIE, PRKAR1B, PPP1CA, FBP2, TBC1D4, PC, TRADD, SOCS1, PYGB, ALDH3A2, TSC1, PGK2, CAMK2A, PTEN, G6PC2, IDH1, CALML6, CRTC2, SLC2A1, PPP1R3A, ENPP1, SOCS2, AGXT, GPR119, OGT, MAP2K2, MGAM, LIPE, ACSBG2, OGA, MKNK2, ITPR1, PRKAG3, RPS6KA6, SOS1, GLP1R, BDH1, HADH, IDH2, LDHB, GNPDA2, ACSBG1, ACACB, SREBF1, HK2, UGT2B15, ABCC8, PKM, PHKG1, INPPL1, PIK3R2, ACADS, IL6, ADIPOR1, PRKAR1A, IRS4, CALML5, ALDH7A1, TRAF2, ALDOA, ME1, RELA, JAK2, PPP1R3B, PPP1CC

Column: 12864_2018_4647_MOESM7_ESM.xlsx-orthologs_of_791zebrafish-Human_gene_stable_ID
Caption: All **7**  Table S6. Five species orthologues. Information including orthologue gene ID, gene name, % identity target species, identical genes to the query gene, orthology confidence and homology type are listed in the table. (XLSX 4387 kb)
Genes (575): ALDH3B2, RPEL1, MTMR6, MGAM2, UGT2B28, CHIA, KCNMA1, RPS6KA2, UGT1A6, GMPPA, GPR119, PLCD1, GNE, SHC1, ALDH3A1, ENO3, STK11, UGP2, ADH1B, G6PC1, ACO2, AMY2A, CRTC2, INPP5B, GNAQ, SLC27A5, CAMKK2, RXRB, ATP1A4, ME1, HMGCS1, NANP, TRAF2, PHKA2, PIK3R5, KCNN3, HIBCH, PLCD3, RPE, OGDH, FLOT1, LDHC, PI4KA, PPP4R3A, ATF4, KCNMB1, MINPP1, PC, AMY2B, MTM1, RHEB, INPP5D, ENPP1, PIK3C2A, SLC2A2, ACOD1, SLC37A4, ENOSF1, L2HGDH, IRS1, GBE1, GCK, RIMS2, PKM, MAP2K1, PI4K2B, ATP1B1, IPPK, IDH3A, PFKP, PDX1, CREB3, INPP5A, DHRS13, PMM1, CYB5R2, KCNN4, GLDC, UGT2A2, IDH3G, PDHA2, RXRA, RAPGEF1, UGT1A1, ACAT2, CAMK2D, PRKCD, FASN, CACNA1C, ALDH6A1, PFKFB3, PKLR, PTPN11, MTMR3, PLCH1, PIP4K2C, PCK2, PRKCB, SLC27A1, AACS, ACSL1, PRKACG, HEXB, GPI, EIF4E1B, SOCS2, ACO1, TBC1D4, CCKAR, PLCE1, MDH1, UXS1, PIKFYVE, UGT1A4, PRKACA, PGM2, SREBF1, GCGR, B4GALT2, PIP5KL1, RPS6KB1, IRS2, MTMR2, ALDOB, ELK1, LOC102724428, NFKBIB, KHK, MAP2K2, ALDH16A1, RENBP, HRAS, ALDOC, PRKAG1, ALDH7A1, PLCG2, DNAAF10, CACNA1D, CAMK2B, AKR1B10, MAPK3, KCNJ11, RGN, UGT2A1, CHUK, ADIPOR2, PLCD4, PGD, CAT, OXCT2, SYNJ1, TRPM4, KCNMB2, AGXT, RAPGEF4, IDH2, RPS6KA6, HYI, ADH4, INSR, DLST, PPP3CA, ADCY7, RPS6, G6PC3, PGAM2, PDE3B, AGRP, INPP4A, GALT, PHKG1, UGT2B15, CPT1B, IDH1, GFPT2, PPP1R3A, HAO2, RELA, ECHS1, SOS1, OCRL, ATF6B, MDH2, AKR1B1, MMUT, RPS6KA1, GNPDA1, PPP1R3C, PRPS1, PLCG1, ADH7, SIRT1, CREB5, ALDOA, ALDH9A1, LIPE, PIK3CG, TKT, PPP1CA, GNPNAT1, ADCYAP1, ADCY2, GRB2, TRADD, SORD, GLUL, PGK2, UGT1A7, PCK1, PIK3R1, NANS, CRKL, CRYL1, EIF4E, INS-IGF2, GLYCTK, NFKBIA, TNF, ADIPOQ, TPI1, PRKAA1, MLXIP, PRPS1L1, RAF1, PIP5K1A, RBKS, PYGB, LDHAL6A, HAGH, BCKDHB, ACACA, MTMR4, LDHAL6B, TKFC, ADCY3, UGT2B10, OGDHL, KCNN1, PGAM1, OGA, GFPT1, GSK3A, DCXR, CRK, ACOT12, INPP5K, BPGM, CYB5R3, CREBBP, PPP1R3D, NPL, PLCB3, SDHC, ITPK1, POMC, PPP3R2, ACSL6, MKNK2, GALK1, ACADM, PTEN, ACSS1, AMY1C, ITPKA, ACYP2, ATP1A1, PGP, JAK2, PLCH2, PFKM, MKNK1, PRMT1, FBP2, CDIPT, AMY1B, PPARGC1A, GYS2, AKR1A1, DHDH, PPP4C, PRKCZ, ACAT1, UGT1A10, SOCS3, EP300, ITPKB, SOS2, LDHD, ATP1A2, PDPK1, ABAT, GAPDH, FH, PPP3CC, GAA, PRKCA, PI4KB, TNFRSF1B, SIK2, PIK3CA, GBA3, FCSK, CAMK2G, NR1H3, ATF2, DBT, MLYCD, TIGAR, BDH1, AKR1E2, PRKCI, UGT1A8, ADCY9, GCG, ACSM3, LDHB, ALDH2, AKT3, AGL, PHKG2, ALDH5A1, PRKAB1, ITPR2, ITPKC, IDH3B, PPARA, SLC2A5, PTPA, HK2, PPP1CC, SDHA, PGM3, UAP1, INPP5J, CBLC, PLCB4, ADH6, OGT, PLCB2, XYLB, STX1A, PRKAR2A, DLD, PMM2, PGLS, DLAT, LTA, TKTL1, PPARGC1B, PIP5K1B, PRKAA2, AKT1, AMDHD2, RAB3A, CACNA1S, SOCS1, AKT2, PCLO, UGT2B4, MAPK9, PRKAR1B, SHMT2, GLB1, GSK3B, UGT2B11, ACLY, NRAS, NFKBIE, MTMR14, ACSL4, PYGL, LEPR, FOXO1, AMT, SDHB, BDH2, PTPRF, SHMT1, ADIPOR1, GUSB, BPNT2, KL, GCSH, NFKB1, SLC5A4, PIK3C2G, ACACB, ADCYAP1R1, INPP4B, STAT3, EHHADH, GLO1, ME3, ADCY8, TREH, RPTOR, RYR2, PHKB, ARAF, OXCT1, ACSBG1, SH2B2, NAGK, HMGCLL1, PFKFB1, TRIB3, ACADS, PGM2L1, GLA, PYGM, TALDO1, TSC2, CAMKK1, HK1, MIOX, ADPGK, CALM2, GANC, GFUS, ITPR1, SLC27A4, SORBS1, MAPK10, GYS1, TKTL2, HMGCL, PRKAG2, PRKCG, ADCY1, LDHA, ATP1B3, CYB5R1, FPGT, PRKACB, CREB3L1, ENO2, SHC2, CPT1A, HADHA, ATP1B2, ALDH1A3, CBL, SNAP25, G6PD, GAD2, PIK3C2B, PDHA1, ADH5, UGT2B17, RHOQ, PDHX, PTPN1, MTMR1, GMDS, PDHB, GAPDHS, CHRM3, ADCY5, MLX, VAMP2, AMY1A, PRKAG3, MTOR, PGAM4, UGT2B7, FFAR1, ATP1A3, PRKCE, IMPA2, PIK3R2, GNPDA2, GAD1, ITPR3, AKR1B15, SIK1, RXRG, SUCLA2, KCNMB3, GRHPR, TAS1R3, CD36, PRKAR1A, UGT1A9, MLXIPL, PFKL, ADH1A, SLC27A2, PRKCQ, PGK1, CS, RPIA, AFMID, MCEE, IMPA1, PIK3C3, FLOT2, IKBKG, GMPPB, PCCA, EXOC7, SLC27A6, UGT2A3, IPMK, ACSL3, INS, LCT, HOGA1, ADH1C, CMAS, IKBKB, GALE, PIP5K1C, B4GALT1, KCNN2, CAMK2A, BCKDHA, CREB1, CALM3, BAD, ENO1, SHC3, MTMR8, ACSS3, TRIP10, GALM, INPP1, SUCLG2, TSC1, CACNA1F, PFKFB2, CREB3L2, HKDC1, BRAF, ALDH3A2, SLC2A1, UGDH, PI4K2A, EIF4EBP1, ACSBG2, PHKA1, UAP1L1, ME2, PIP4K2A, ACSL5, CREB3L3, PIK3CB, INPPL1, PFKFB4, HAO1, ATP1B4, MAPK1, PRKAR2B, SDHD, PPP1R3B, ACSS2, HEXA, MGAM, HADH, H6PD, MPI, INPP5E, FBP1, PCCB, TNFRSF1A, EIF4E2, PIK3CD, SLC5A1, PRKAB2, ALDH3B1, DERA, CYB5R4, MTMR7, SUCLG1, SLC27A3, CBLB

Column: 12864_2018_4647_MOESM7_ESM.xlsx-orthologs_of_791zebrafish-Human_gene_name
Genes (576): ADH1A, KCNN3, ALDH6A1, MTMR7, ALDH16A1, GFUS, ALDOB, UGT1A5, PLCB4, PFKM, CCKAR, TKT, GSK3A, KCNMA1, PRKAR2B, PDHX, PRKAB1, RPS6KB1, PGK1, CAMKK2, PPP1R3A, SHC3, UXS1, ATP1B3, MTMR14, MDH2, FH, ATP1A1, TNF, SHMT2, CD36, DHRS13, SHC1, SORBS1, PLCH1, TRAF2, CALM2, IKBKB, PRKAR2A, GLA, UGT2B28, CALM3, ACAT2, NFKBIA, MAPK3, PGAM1, PTEN, AGL, ACSL6, ADH5, PKLR, PDHB, UGP2, SORD, GLUL, AKR1B15, EIF4E, PFKL, PGM2L1, MLXIPL, AMY2A, RAF1, PFKP, AMY1A, PYGB, PRKAG1, HK2, SIK1, VAMP2, CAMK2A, AMDHD2, ALDH5A1, ALDH3A1, PGAM4, PIP5K1C, ITPKA, CBLC, DNAAF10, CYB5R3, PRKCD, PMM2, GLYCTK, EP300, ADH7, PCK1, ADCYAP1R1, NAGK, PIK3C2G, NFKB1, SLC27A2, HAO1, SLC27A1, PHKG2, LDHB, AKT2, TSC1, TRIB3, PGM3, UGT2B7, PLCB3, SOS1, PIK3CD, GFPT2, FBP1, GPI, ATF2, PFKFB1, MGAM, XYLB, RPS6, CREB5, PI4KA, INPP5E, CAMK2B, IDH2, TKTL2, PDX1, PIK3R1, CHIA, MTM1, L2HGDH, CACNA1D, PFKFB2, ABAT, SDHA, MLYCD, PRPS1, RBKS, RHEB, UGDH, PTPA, PHKA2, PDPK1, ADH6, PRKAG3, AKR1B10, UGT2A2, TRADD, SLC27A5, SLC5A1, KCNMB2, KCNMB1, RXRA, PIK3CG, INPP5J, PRKACG, AFMID, AMY2B, PCLO, TRIP10, INPP4B, JAK2, ACOD1, GBE1, SIRT1, UAP1L1, GNPDA1, CBL, HIBCH, PRKACA, LDHD, ALDOA, INPP5D, CACNA1S, PRKCI, RPTOR, MTMR8, UAP1, GPR119, SLC5A4, INPP1, AMT, RELA, GCSH, AKR1B1, CREB1, STK11, SUCLG1, ACSBG1, UGT1A8, PLCE1, SLC27A3, ADCY3, GNAQ, HEXA, GRB2, NRAS, MTMR1, TKTL1, TNFRSF1A, NR1H3, RPS6KA6, MINPP1, LCT, GYS1, FPGT, UGT2B10, ENO2, PIP4K2C, HADHA, AKT3, MLX, PRMT1, PI4K2A, ACSS2, UGT2A3, ADCY1, STAT3, EIF4E2, PKM, HMGCL, KHK, SLC2A5, HAO2, SH2B2, AKT1, ALDH1A3, PRKACB, ENO3, UGT1A6, EXOC7, INS-IGF2, CREB3L2, SNAP25, PHKA1, PRKCE, RAPGEF1, UGT2B17, MTMR6, ME3, NFKBIE, CRKL, PGD, PIP5KL1, PGAM2, INSR, SHMT1, ADH1C, EHHADH, PHKB, GCGR, ATP1B2, ALDH3A2, ATP1A4, ACSL4, CHUK, BDH2, PRKCQ, PCK2, RGN, PIK3CA, SDHB, ADIPOQ, IPMK, ECHS1, KCNN2, UGT1A7, TSC2, EIF4EBP1, PPP1R3C, LEPR, BCKDHA, EIF4E1B, OGDH, GAPDHS, ALDH3B2, PPP3CC, IRS2, BPNT2, ITPKC, RPS6KA1, PGK2, PIK3C2B, CAMK2G, SLC27A6, PFKFB3, PLCD1, GALK1, ALDH7A1, B4GALT2, PIK3R5, PIK3R2, LDHA, PPP1CC, AACS, CRTC2, RAPGEF4, ACACB, GLB1, MAPK10, AKR1E2, ATP1A2, OCRL, ADH1B, PPP4C, GNPNAT1, GCG, INS, ACADM, GLO1, DLAT, OGDHL, MGAM2, ENPP1, SLC27A4, FASN, ACSBG2, PTPN11, ENOSF1, PPP1R3D, PLCG1, AMY1C, PIP5K1A, CAMKK1, SDHC, HMGCS1, RPS6KA2, LIPE, ALDH3B1, BDH1, HADH, BPGM, TRPM4, MIOX, GYS2, G6PD, GAD2, CDIPT, GRHPR, PIK3C2A, ADCY9, GSK3B, RPEL1, OXCT2, RPIA, DCXR, IMPA2, ELK1, ACO1, BAD, CRK, GAPDH, ITPR1, KCNMB3, ALDH2, SUCLA2, UGT1A9, UGT1A4, INPP5K, SOCS1, TPI1, PLCH2, FLOT2, ACSS1, OGA, GALM, UGT2B15, CAT, GBA3, DLST, SYNJ1, PMM1, PIK3CB, PTPN1, CYB5R4, ACSS3, PC, PDHA2, SHC2, GAA, ADCY8, GANC, GMDS, PRKAA2, HK1, UGT1A10, PLCD4, PPARGC1A, TALDO1, ALDOC, GALE, PRKCA, ALDH9A1, GAD1, SOCS2, SLC2A1, INPPL1, AGXT, PRKAB2, MDH1, H6PD, NFKBIB, PRKCB, PRKCZ, SIK2, INPP5B, KCNN4, PPP1CA, HEXB, PIP4K2A, IMPA1, ADIPOR1, ATP1B4, ACSM3, TAS1R3, CBLB, GMPPA, MTMR4, ACADS, ACAT1, CMAS, CPT1B, MTOR, MAP2K1, ME2, PGLS, RHOQ, ITPR3, POMC, IRS1, ARAF, SLC37A4, ACSL5, PI4K2B, PGP, IDH3G, LDHC, NANS, RENBP, PDE3B, PRKAR1B, ACACA, FBP2, RXRB, B4GALT1, MKNK2, PYGM, PPP3R2, MCEE, CS, CYB5R2, SUCLG2, GLDC, SLC2A2, IDH1, PRKAG2, PRKAA1, GFPT1, ACSL1, UGT2A1, DLD, AKR1A1, FOXO1, ATP1A3, FFAR1, PIKFYVE, TIGAR, PCCB, GNE, ATP1B1, AMY1B, TBC1D4, RIMS2, SREBF1, CREB3L3, PLCD3, PRKCG, TKFC, G6PC3, BCKDHB, PTPRF, PPP1R3B, PI4KB, PYGL, ADIPOR2, PPARA, ACLY, NANP, HAGH, GNPDA2, SDHD, ITPKB, CPT1A, PFKFB4, RXRG, CREBBP, CRYL1, PLCB2, IDH3A, ACYP2, FCSK, ADPGK, CACNA1C, MPI, PRPS1L1, PRKAR1A, NPL, SOCS3, ENO1, PPARGC1B, ADH4, HMGCLL1, MLXIP, CAMK2D, PIP5K1B, TNFRSF1B, ACOT12, HYI, ADCY2, GCK, G6PC1, CHRM3, OXCT1, ITPR2, ATF6B, ACSL3, INPP5A, PCCA, IPPK, DBT, HKDC1, ADCY5, HRAS, PIK3C3, DERA, CREB3, ACO2, KCNJ11, MMUT, ATF4, MAP2K2, UGT2B4, OGT, MTMR2, UGT1A3, GUSB, LDHAL6A, RPE, RYR2, GALT, PLCG2, ADCYAP1, LTA, FLOT1, MTMR3, KL, SOS2, PPP4R3A, CREB3L1, IDH3B, PHKG1, TREH, MKNK1, MAPK1, IKBKG, ADCY7, MAPK9, UGT1A1, PPP3CA, CYB5R1, ME1, LDHAL6B, HOGA1, INPP4A, AGRP, DHDH, STX1A, UGT2B11, CACNA1F, PDHA1, PGM2, RAB3A, ITPK1, GMPPB, KCNN1, BRAF

Column: 12864_2018_4647_MOESM7_ESM.xlsx-orthologs_of_791zebrafish-Chicken_gene_name
Genes (393): PRKCE, PRKCD, MDH1, DBT, PIK3CA, XYLB, PRKCA, MPI, PHKG1, EIF4E, MAP2K1, UAP1, ADCY7, RPS6, ATF4, SYNJ1, B4GALT1, MTMR2, NFKBIE, BRAF, MTMR3, OGDHL, SLC27A1, CREB3L3, RAB3A, ENO1, LDHD, SLC2A1, KCNN2, BDH2, ALDOC, MLXIPL, SLC27A6, UGDH, ECHS1, ADCY3, RPS6KA2, DLD, CACNA1C, ADH5, TSC2, GNPDA2, MTMR4, PGP, ADIPOR2, BCKDHB, HEXA, ACACA, STAT3, ACO2, ACACB, IPMK, PHKB, PDHX, PIK3C2A, GPR119, GALM, HK2, PMM2, CAT, OGT, GFPT1, GAD2, SOCS2, PPP1R3A, NANP, FBP1, ACAT2, GRB2, EIF4E1B, CREBBP, ALDH5A1, IDH3A, CREB5, SLC2A2, IRS2, UGP2, PTEN, SORD, TRAF2, HADHA, ACSS1, PRKCI, GLUL, GNAQ, PRKAR1A, PFKL, CHUK, GYS2, PLCG1, PPARA, PPP1R3D, GNPNAT1, PRKCQ, PPARGC1A, IRS1, SOS1, NFKB1, CBLB, PYGB, ACSL3, FCSK, PLCG2, ALDOB, PRKAB2, GCGR, GSK3B, ADCY2, CAMKK2, PTPA, LCT, HADH, EP300, SOCS1, GLDC, ADCY1, ADCY9, AFMID, CYB5R3, IMPA2, NFKBIB, HMGCLL1, SUCLG2, PTPRF, HEXB, UXS1, SIK2, GUSB, ITPK1, PGM2L1, MAPK10, IDH3G, PRKCZ, GRHPR, TNFRSF1A, CREB3L1, DNAAF10, RPS6KA6, TBC1D4, ATP1B3, GMPPB, PHKA1, PRKACB, PPP1CC, PIP5K1A, SHC2, SDHA, ITPR3, SDHB, INPP5A, FH, PIP4K2C, OGA, AKR1A1, GALT, ATF2, LDHB, SLC2A5, CRYL1, PPARGC1B, CAMK2D, ME3, INPP5D, PRKAR2B, SOCS3, GLB1, PFKFB2, PIK3R5, HMGCL, SUCLA2, RAPGEF4, MKNK2, PLCH1, ACSS2, CHIA, GCG, G6PC1, MTMR8, MTMR14, UAP1L1, DHRS13, PLCB2, L2HGDH, ACSBG1, GFPT2, PRKAR2A, PGAM1, FASN, GANC, TALDO1, CREB3L2, PRKAG3, AACS, ALDH7A1, ENO2, HKDC1, EHHADH, PIK3CD, PGM3, RAPGEF1, PDPK1, MAPK9, CRK, HAO2, GNE, GLA, DLST, RBKS, DLAT, HK1, ENO3, ACO1, SLC37A4, SUCLG1, INPP5K, HYI, ACOT12, PRKAR1B, PDX1, KL, MCEE, CACNA1D, BPNT2, LEPR, ACSL1, GPI, EXOC7, ITPKA, PCCB, PPP1CA, CS, INPP4A, KCNMB1, PPP3CC, ACLY, PRKCB, MMUT, CMAS, FOXO1, SNAP25, IDH3B, FBP2, MDH2, PTPN11, ACSL4, AGL, SH2B2, STK11, PI4KB, GFUS, OCRL, PLCD1, TKFC, PGD, CHRM3, INSR, SHMT1, PGM2, RAF1, SHC3, SHC1, CAMKK1, GCSH, ACSM3, PGLS, DERA, PLCD3, PFKM, CPT1A, PFKFB4, MLXIP, AKR1B1, PIP4K2A, MTMR6, PIK3CG, KCNJ11, IMPA1, PKM, PIK3C2G, ME1, ACSS3, PIK3C3, CACNA1S, BPGM, PRKAG2, PRKAA1, ITPR1, ATP1A1, HAO1, PIK3C2B, ATP1B1, SREBF1, SLC27A5, ALDH1A3, HAGH, PFKFB1, CAMK2A, NFKBIA, POMC, RPIA, PPP1R3C, PI4KA, CBL, PPP4R3A, TIGAR, AKT3, PCK1, SIRT1, PYGL, GALE, DHDH, CYB5R2, G6PC3, PLCD4, ADPGK, CRKL, PTPN1, TKT, PRKAA2, OGDH, ADCY8, GALK1, ACOD1, KCNN1, IDH2, PHKA2, SLC27A4, IDH1, MAPK1, CAMK2B, GNPDA1, ACAT1, ADIPOQ, INPP4B, PMM1, ACADS, AKT1, PPP1R3B, KCNN3, PIKFYVE, RXRG, NANS, NPL, GAA, IKBKB, ABAT, MTOR, PCCA, ATP1B4, PDHB, JAK2, ALDH6A1, GAPDH, MTMR1, RELA, RPS6KB1, SOS2, ADCY5, MINPP1, FLOT2, PLCB4, INPP5E, AGXT, RPTOR, PFKP, AMT, INPP5B, EIF4E2, ACSL5, EIF4EBP1, PFKFB3, ACSBG2, GLO1, B4GALT2, TAS1R3, RGN, GBE1, GLYCTK, PIK3CB, STX1A, CAMK2G, RIMS2, ADIPOR1, FPGT, RYR2, NRAS, CCKAR, PPP3CA, TRADD, PIP5K1B, PRKAG1, RHOQ, PDE3B

Column: 12864_2018_4647_MOESM7_ESM.xlsx-orthologs_of_352xenopus-Human_gene_stable_ID
Genes (566): PIP5K1B, EP300, RIMS2, CBLB, UGT1A9, ALDH3B2, UGT1A8, FLOT1, ATF2, SH2B2, CBL, PYGB, AMY2A, ACOD1, IDH3A, ACO1, PLCE1, HADHA, AMDHD2, IKBKB, PDHA2, DHRS13, PRKAR1B, CACNA1S, RHEB, PCCB, ELK1, ADCY4, UGT1A1, MTMR3, MINPP1, IRS2, PRKACB, EIF4E2, HMGCLL1, PPP3CA, DLD, ACO2, RPIA, PGK1, CCKAR, PRMT1, IMPA2, ACSS3, CYB5R4, GFPT1, PRKAA2, IRS1, G6PC3, UGT1A4, G6PC1, PFKFB4, PRKCA, ITPR3, PPARGC1B, PLCG2, PC, CACNA1D, GANC, PYGL, GAA, GLYCTK, FFAR1, MLXIP, CS, BAD, PRKCB, SOS2, OCRL, OXCT2, GRHPR, ALDH9A1, BCKDHB, MCEE, ADCY6, CAMK2G, GLP1R, PFKM, AKT2, PPP3CB, ATP1B2, ITPK1, FXYD2, INPP5K, ALDH3A1, CAMK2A, RPS6KB1, UGT2B4, PGK2, GNPDA2, CMAS, CYB5R2, SNAP25, IDH3G, GNAQ, CREB3, LDHD, CPT1A, H6PD, UGT1A7, EXOC7, IPPK, PGAM4, ACACB, HK2, KCNN1, TKT, GCG, PGM2, PI4KA, PRKAG1, PI4K2A, PIK3CA, PCLO, IMPA1, MPI, ALDH7A1, CRKL, ACSS2, PRPS1, ABAT, MLYCD, ADIPOR2, UGP2, ACOT12, PTPRF, KCNN3, PLCH1, HKDC1, TIGAR, HIBCH, RPEL1, NANS, AGXT, TSC1, ECHS1, SOCS4, SOCS2, PCCA, PRKCD, KHK, AMY1A, FPGT, TNFRSF1A, ACSL6, TBC1D4, KCNJ11, SUCLA2, MKNK1, MTMR6, GSK3B, GYS1, PKM, SUCLG1, PPP4C, RPS6KA6, SLC2A1, SORBS1, ALDH6A1, HOGA1, DLAT, ATP1B4, MTMR14, UAP1, AKR1B15, ADCY3, PIK3CB, ACYP2, RPS6KA3, SOCS1, PRKAG2, PPP1R3A, PHKB, ACLY, PLCD1, TREH, ISYNA1, L2HGDH, RENBP, ACSS1, GALK1, KCNMB4, PRKCG, EHHADH, SIK1, CAT, ADCY5, SLC37A4, SLC2A5, RPTOR, PPP4R3C, PTPN1, CRK, TKTL1, SDHA, CREB3L1, ACAT2, CYB5R1, NOS3, PIK3C3, MIOX, MTMR2, PPP3R1, LDHA, OGT, CRYL1, ALDH3B1, GLA, KL, PRKCE, ME3, CYB5R3, PLCB3, PRKACG, P3R3URF-PIK3R3, PIK3R3, ME2, PRPS1L1, ALDH3A2, UGT2B10, PIP5KL1, DNAAF10, AGL, PRKAR2A, KCNN4, SOCS3, CACNA1C, ATP1A3, FLOT2, PKLR, GNE, ADH5, NANP, PLCD4, INPP5E, GFPT2, HK1, GYS2, VAMP2, FBP1, INPPL1, IPMK, BRAF, UGT2B15, RPS6KA2, CHIA, SLC27A6, PDX1, SDHD, INS-IGF2, AMT, ENPP3, MTMR4, MTM1, UGT2A3, ALDOA, ATF4, ATP1B3, PPP1CC, PLCB1, PRKACA, PPARA, PFKFB3, ITPKC, ACSBG1, MKNK2, LDHAL6A, ATP1B1, ACSM3, PDPK1, AKR1B10, ACADM, RAPGEF4, DBT, SDHC, HRAS, GCSH, IL6, ALDH16A1, NPY, PLCB2, IDH3B, SREBF1, GRB2, UGT2A2, STX1A, TKFC, RGN, PPP4R3B, IDH1, GAD2, PPP4R3A, ACACA, SLC27A4, UGT2A1, SOS1, PLCD3, HMGCS1, GNPNAT1, ADH7, CREB1, GSK3A, DHDH, UGT1A10, LIPE, B4GALT2, ADCY7, STAT3, GALM, PMM2, PRPS2, ATP1A4, ADCYAP1R1, NR1H2, RXRG, GPI, IDH2, TPI1, GBA3, SHC3, MTMR7, ADCY9, ADH1B, MAPK8, MLXIPL, ACSL3, ADIPOR1, MTOR, DCXR, PRKAB1, ADPGK, CPT1B, PIP4K2B, PYGM, INPP5A, EIF4E, RHOQ, ARAF, PRKAG3, CREB5, PPARGC1A, MAP2K1, PRKCZ, ACSL4, PHKA1, TRAF2, MGAM, UGT2B7, ENO1, FH, CAMK2B, GFUS, ATP1A2, LDHC, ACADS, SLC5A4, NFKBIE, PLCB4, PGAM1, MLX, INSR, SLC5A1, PTEN, RPS6KA1, AACS, RPE, GALE, GNAS, TALDO1, PLCG1, BDH1, PPP1R3C, PRKAR1A, LTA, G6PD, INPP4A, EIF4E1B, OGDH, DERA, PRKAB2, HMGCL, HEXB, UAP1L1, ALDH1B1, PDHB, PFKFB2, FBP2, PIK3R1, GNPDA1, GAD1, NFKB1, CHUK, JAK2, CACNA1F, GBE1, OXCT1, INPP5D, SHC2, ACSBG2, MAPK1, CALM3, AKR1B1, SLC27A2, PDHA1, PI4KB, ADCY1, NRAS, PRKCQ, ITPR2, PPP1R3B, BCKDHA, PIP5K1C, SIK2, NPL, LDHAL6B, B4GALT1, HYI, NAGK, ITPR1, ENPP1, UGT2B11, AMY1B, DLST, PTPA, GCK, UGT2B17, ATF6B, PPP1CA, SUCLG2, ALDH5A1, PDE3B, INPP1, PPP1R3E, BPGM, KCNMB3, GLDC, LEPR, CDIPT, TNF, HAO1, ACSL1, ME1, STK11, PPP1CB, PGLS, BDH2, BPNT2, INPP5B, UGT1A6, LOC102724428, AKT1, HAGHL, SYNJ2, IKBKG, PHKG1, GLUL, RAPGEF1, LCT, GALT, GMDS, PDHX, ADH1A, ADCYAP1, RXRA, PHKA2, UGT2B28, MDH1, ALDOC, POMC, PIP4K2C, SHMT2, RBKS, HADH, CAMKK2, HAGH, UXS1, NFKBIA, PGM3, RELA, TRADD, PIK3C2A, KCNN2, ACSL5, RAF1, IDNK, PTPN11, CREBBP, CAMKK1, PGD, ADH1C, OGA, PRKAR2B, ALDH2, INPP4B, GMPPA, ATP1A1, CREB3L4, SHMT1, GCGR, AFMID, AMY1C, PI4K2B, FASN, HK3, PIK3CG, UGDH, ASB12, TRPM4, SDHB, GMPPB, PRKCI, PFKFB1, PFKP, ADIPOQ, RPS6, LDHB, MTMR1, PIK3R5, ACAT1, INS, AMY2B, PMM1, ADH6, PLCH2, TSC2, CREB3L2, ACYP1, ECHDC1, SHC1, AKR1A1, PIP4K2A, PHKG2, ITPKA, TKTL2, SHC4, SYNJ1, GAPDH, PGM1, SORD, OGDHL, ITPKB, GLB1, RXRB, PCK2, HAO2, CD36, XYLB, ALDOB, PRKAA1, PGM2L1, ALDH1A3, PGP, CHRM3, MGAM2, INPP5J, SLC2A2, ENOSF1, MMUT, FCSK, MDH2, SIRT1, KCNMA1, PIP5K1A, PCK1, GLO1, MAPK10

Column: 12864_2018_4647_MOESM7_ESM.xlsx-orthologs_of_352xenopus-Human_gene_name
Genes (566): PFKFB1, MAPK1, ACO2, PIK3C3, ADCY5, ACOD1, MIOX, FLOT2, PLCB4, SORD, HOGA1, LTA, ALDH2, AGXT, LEPR, PPP1R3A, ITPR2, MLYCD, EHHADH, INPP4B, CALM3, TSC2, INPPL1, GAD2, CD36, AACS, SUCLA2, GLO1, GCK, PDHX, STK11, INPP5E, ACAT2, CMAS, PYGL, LIPE, ALDH7A1, CREB1, SOCS3, IRS2, PIK3R3, UGT1A9, PDE3B, PLCD3, PGK1, PGM3, ADCY4, GNPDA2, SNAP25, ITPKA, NAGK, ADCY6, CAMK2A, PRKCI, DHDH, NOS3, MGAM, HMGCS1, HAO2, ATF4, MDH1, AMY1C, SDHD, ACACB, RENBP, ATP1B1, PIP4K2A, UGT2B28, SUCLG2, BDH1, SOCS4, TNF, ACYP2, OXCT1, PHKG1, PGLS, GNAQ, AMY2B, CREB3L1, ADCY7, SHC4, CACNA1S, PCCA, PDHB, RHEB, FBP1, ARAF, AKR1B1, CREB3, ACSS1, SDHA, DLST, HAGHL, SDHC, SOCS2, PRKAG1, ACSS3, ACSL3, MLXIP, UGT2A3, UGT1A7, UGT2B17, LDHC, RPS6KB1, HK3, GSK3B, TNFRSF1A, PCK2, AMT, PPP4R3B, PIK3CB, PMM2, UGT1A4, CHUK, MTMR2, ACYP1, PGM2, GALE, PPARGC1A, PGAM4, UGDH, L2HGDH, HAGH, SYNJ2, ATF6B, ADCY9, NANP, RXRB, PPARGC1B, GAD1, AMY2A, ENO1, ATP1A3, CYB5R3, GAPDH, GCSH, SH2B2, HIBCH, ACAT1, MTOR, PGK2, UGT1A3, OGA, CYB5R4, LDHAL6B, PDX1, ALDH1B1, GLA, EIF4E2, NFKBIA, ACADS, CBL, STAT3, MAPK10, PLCG2, ADIPOQ, PGAM1, OXCT2, UGT1A5, PRKACB, RPTOR, NFKBIE, ALDH9A1, PTPN1, DLAT, MLXIPL, ITPK1, GRB2, UGT2B11, FXYD2, PHKB, MAPK8, LDHB, BDH2, ADPGK, FCSK, TALDO1, DLD, UXS1, RXRA, TRADD, GMPPA, ACSL5, PFKM, PRKCG, TBC1D4, SIK1, CRYL1, ACSL6, GLDC, CAMK2B, INPP4A, ATF2, ACSBG2, PRKAR2B, ACADM, PPP4C, PI4K2B, ATP1B4, CREB5, TKTL2, CDIPT, PIK3C2A, UGP2, IRS1, ITPKB, MTMR4, GANC, KCNMB4, AKR1A1, CREBBP, RBKS, ADH1A, MTMR6, B4GALT2, CAMKK1, PGP, PTEN, SREBF1, OGT, PDHA2, CPT1A, PFKFB2, DHRS13, HAO1, SLC2A2, IDH3B, RGN, NPL, CHRM3, PPP4R3C, RAPGEF4, PFKP, HMGCL, CACNA1D, NR1H2, GSK3A, ALDH5A1, RAF1, GMPPB, GMDS, JAK2, NPY, SORBS1, IDH3G, DBT, IMPA1, PKM, SHMT2, LDHAL6A, PRKAB1, PHKA1, ENOSF1, HK2, SHC1, KCNN2, PGM1, AGL, RIMS2, PRKCQ, PCCB, ADH6, UGT2B10, PTPA, SOS1, CRKL, PPP4R3A, INPP5B, B4GALT1, SHMT1, PC, EP300, BAD, KCNMB3, CREB3L4, MTM1, DERA, MTMR7, LDHA, PPP3R1, PPP1R3C, RPE, PTPRF, KCNMA1, PRKACG, ACSBG1, ALDOA, SLC2A1, PYGB, PRMT1, POMC, CYB5R1, ACSS2, CBLB, LDHD, GALK1, INS, SOS2, HMGCLL1, FLOT1, HADHA, PIP4K2B, PIK3CG, CAT, KCNN4, NRAS, IDH2, ADCY3, PRKAG2, GLYCTK, ADH1B, KL, IDNK, PPP1CA, PIK3R5, ALDOB, MMUT, GLP1R, ACSL1, GFUS, PGM2L1, AMY1A, GALM, HEXB, ENPP3, IMPA2, PLCD4, PLCB2, ADCYAP1, ITPR3, ALDH3A2, MKNK2, SDHB, FFAR1, FASN, AKT2, ADCYAP1R1, ALDH3B2, SHC2, AFMID, UGT2B15, TKT, CACNA1F, TPI1, GALT, PTPN11, MAP2K1, ASB12, ALDH1A3, PIP5K1B, RXRG, UGT1A8, PIP5K1C, RPS6KA6, PRKCZ, GNPNAT1, INPP5K, PPP1R3E, RHOQ, ATP1B2, AKR1B10, ACSL4, PGD, ADH5, EIF4E, PIP5KL1, ACLY, GNE, PRKCE, PLCH1, PDHA1, UGT1A10, MTMR14, MGAM2, PMM1, SLC27A6, PPP1CB, UGT1A6, ADH7, RPEL1, ADIPOR2, PRPS1L1, UGT2A1, ALDH16A1, MDH2, XYLB, ATP1A2, PPP3CB, CCKAR, BPNT2, GYS1, INPP5A, PIK3CA, SIRT1, UAP1, GCGR, INS-IGF2, PI4KA, ACACA, PPARA, IPPK, GFPT1, LCT, TRAF2, AMY1B, KHK, PLCB3, GBA3, ECHS1, PPP3CA, SOCS1, PHKG2, UGT2B4, ADH1C, AKR1B15, PRKAA2, GCG, ALDH3B1, IL6, ATP1B3, GBE1, CAMKK2, BCKDHB, FH, ALDH6A1, INPP5D, PLCG1, MINPP1, G6PC1, PCK1, PCLO, ATP1A1, SLC27A4, SLC5A4, MTMR3, HADH, CHIA, PRKCA, ISYNA1, PRKAB2, KCNN1, GLB1, IDH1, PRKAA1, PLCE1, PRKCB, ATP1A4, RPS6KA3, UAP1L1, PIP5K1A, PPP1CC, TKFC, INPP5J, INPP1, CREB3L2, GNAS, IKBKB, PFKFB4, SLC37A4, PRPS2, ME2, PRKAR2A, CAMK2G, AMDHD2, CPT1B, DNAAF10, HKDC1, ABAT, TRPM4, MKNK1, IPMK, FBP2, TKTL1, STX1A, G6PD, MLX, CYB5R2, TIGAR, MTMR1, PRKCD, ME3, EXOC7, BPGM, ELK1, DCXR, ITPR1, OGDH, GFPT2, SLC27A2, NFKB1, ACOT12, RELA, PHKA2, RPIA, CS, PLCD1, IKBKG, UGT1A1, ACO1, ACSM3, SUCLG1, BCKDHA, PLCH2, CRK, SLC2A5, KCNJ11, GAA, PRKAR1B, H6PD, GNPDA1, ME1, GYS2, TSC1, PYGM, ALDOC, PRKAR1A, OGDHL, RAPGEF1, SIK2, NANS, G6PC3, RPS6KA1, ENPP1, RPS6, AKT1, PFKFB3, SYNJ1, PI4K2A, SLC5A1, RPS6KA2, PIK3R1, ECHDC1, PLCB1, FPGT, PIP4K2C, MPI, UGT2B7, GLUL, BRAF, PPP1R3B, ADCY1, PI4KB, EIF4E1B, MCEE, HRAS, ALDH3A1, INSR, GRHPR, PRKAG3, GPI, TREH, PKLR, PRKACA, CACNA1C, HK1, HYI, UGT2A2, SHC3, ITPKC, ADIPOR1, OCRL, PRPS1, VAMP2, IDH3A, PDPK1, KCNN3

Column: 12864_2018_4647_MOESM7_ESM.xlsx-orthologs_of_352xenopus-Chicken_gene_name
Genes (390): SDHB, PRKCE, GYS2, ADCY9, SLC2A1, GSK3B, ACSL1, PDX1, CAMKK1, RELA, PHKB, IMPA2, IDH2, OGA, TBC1D4, PRKAB2, ITPR1, IKBKB, IRS2, RPS6KB1, SYNJ1, MINPP1, G6PC1, PHKA2, PPP1R3C, GAPDH, ACSL3, PIK3C2A, GFPT2, NRAS, EP300, PRKCA, MLXIPL, MAPK8, CCKAR, PCK1, PPP1R3B, NANP, PRKACB, AKT1, FPGT, PRKCZ, EIF4E, ATP1B1, CYB5R3, RPTOR, GALK1, PLCB4, TIGAR, GBE1, RAPGEF4, IPMK, TSC2, PLCG2, TNFRSF1A, ADIPOR2, MDH2, RXRG, AKR1A1, CREB3L1, HAGHL, GANC, EIF4E2, GRHPR, SORD, KCNJ11, HK1, PGLS, ADPGK, INPPL1, ALDH7A1, ATF2, PGM2L1, AGXT, PPP1CA, IDH3A, DLD, IMPA1, RIMS2, GLP1R, GLYCTK, INPP5A, CAMK2B, ADCY7, CAMK2G, PRKAA1, STAT3, PPP1CB, PIP4K2A, SIRT1, ADCY3, MKNK2, GLB1, ATF4, MAPK1, OGT, MTMR14, PDE3B, PRKCQ, UAP1, PTPRF, AKR1B1, HMGCLL1, PCCA, PRKCB, PIP4K2C, SOS1, ATP1A1, XYLB, PRKCI, ATP1B3, SHC1, HK2, SOS2, CPT1A, PTPA, PPARGC1A, ADIPOR1, PTEN, MPI, PFKFB4, SNAP25, RPS6KA2, HADH, BCKDHB, MAPK10, PRKAR2A, DHDH, PIK3C3, MTMR3, PIP5K1A, DLST, ASB12, LDHD, INSR, PYGL, CREB5, GNE, CHRM3, ADCY1, KCNN2, SUCLG1, NPL, PRKAG1, PRKAR1B, MTMR2, ALDOC, FCSK, ACO1, ALDH5A1, PPP1R3A, RPS6KA6, RAPGEF1, CACNA1C, SHC3, CRKL, CACNA1D, IDH3G, PLCD4, KCNMB4, UGP2, PLCD1, ACSM3, ABAT, ALDOB, PLCH1, UGDH, SH2B2, MAP2K1, DHRS13, PTPN1, PDPK1, SUCLG2, PIK3R5, PPP1CC, SHMT1, SOCS2, EHHADH, ACSL5, ENPP3, BDH1, KL, GNPDA1, SLC2A5, NPY, ITPKA, HKDC1, KCNN1, ACACB, PMM1, GAA, CBLB, GLDC, PI4KA, SYNJ2, ME1, PIK3CB, ACADS, PRKAR1A, PKM, CRK, PGP, AACS, CYB5R2, CRYL1, OCRL, SLC27A4, INPP4A, ADCY5, STX1A, HAO2, SIK2, ACAT2, ACLY, IDH3B, MCEE, GPI, RPIA, RGN, MDH1, PLCB1, POMC, CAMKK2, GRB2, HADHA, PIK3CG, PDHB, INPP5E, RPS6KA3, ALDH6A1, TKT, CACNA1S, ACOD1, HAGH, MMUT, ATP1B4, IL6, GUSB, GCG, ADIPOQ, NFKB1, JAK2, PMM2, PGM3, DBT, PPP3CA, CREB3L2, ADH5, PPARA, NFKBIA, RAF1, CAT, OGDH, ME3, PIP5K1B, ACAT1, PRKCD, BRAF, OGDHL, PCCB, B4GALT1, PYGB, TALDO1, PTPN11, GMPPB, FH, PIP4K2B, NFKBIE, MTOR, PLCD3, PFKFB2, PFKFB1, EXOC7, MLXIP, ACOT12, LCT, CBL, GNAQ, IDNK, SREBF1, MTMR4, NANS, UAP1L1, ACSBG1, PRKAR2B, GNPNAT1, GCGR, B4GALT2, ACSBG2, ECHDC1, PLCB2, SOCS4, FLOT2, SLC2A2, LDHB, GALT, ACO2, CHUK, HEXB, GFUS, INPP4B, ACYP1, BPGM, LEPR, IRS1, TRADD, SLC37A4, SDHA, RBKS, RHOQ, PRKAA2, PPP3CB, PFKP, FBP1, PGM2, HYI, DLAT, PDHX, SHC2, GCSH, GAD2, CREBBP, GALE, RPS6, INPP5K, AMT, ITPK1, PPP1R3E, ACSL4, GLA, PRKAG3, TKFC, DERA, FBP2, FXYD2, PFKFB3, G6PC3, ENO1, PHKA1, CMAS, PLCG1, BDH2, UXS1, ISYNA1, ACSS1, GLUL, GLO1, INPP5B, PGAM1, ACSS2, CAMK2A, CS, HMGCL, GFPT1, L2HGDH, HAO1, DNAAF10, INPP5D, PI4KB, MTMR6, PRKAG2, ACACA, SUCLA2, PHKG1, AGL, STK11, PPARGC1B, PGD, GNPDA2, SOCS1, PRPS2, BPNT2, CHIA, FASN, PFKM, ACSS3, ITPR3, TRAF2, MTMR1, IDH1, SLC27A6, AFMID, SOCS3, KCNN3, ECHS1, PPP4R3A, GALM, EIF4E1B, ALDH1A3, PIK3CA
